Paper: PMC8217465
Source: Rummagene, which extracts columns of genes from supplementary tables. Genes are given as human symbols even where the study used another organism, and not in the table's order.

Column: Table_1.DOCX-0-iEEG
Caption: more useful information to clinicians, and further help in locating the EZ more effectively (**Supplementary Table 1**)  Comparing the new and traditional methods’ results. Lmp, left medial parietal; Lh, left hippocampus; Lt, left temporal; Lpt, left posterior temporal; Rhmei, Right Hemisphere; Racc, right anterior cingulate cortex; Rmcc, right middle cingulate cortex; Rbf, right basis frontalis; Rt, right temporal; Ri, right insula; Rh, right hippocampus; Ra, right amygdala; Rp, right parietal; Rsp, right superior parietal; Rip, right inferior parietal; Lp, left parietal; Lo, left occipital; Rpt, right posterior temporal; Rf, right frontal; Rcr, right central region; Rcs, Right central sulcus; BiF, bilateral frontal; BiT, bilateral temporal. #, No FR was detected, the results were from ripples  Click here for additional data file
Genes (5): ARPP21 BLOC1S3 LTA LTF PLOD1
